Paper: PMC3717207
Source: Rummagene, which extracts columns of genes from supplementary tables. Genes are given as human symbols even where the study used another organism, and not in the table's order.

Column: mmc6.xlsx-MGP_genes_vs_OMIM-Approved_human_gene_symbol
Caption: human disease genes. We compared our data with human disease features described in OMIM (**Table S6**)  Table S6. Comparison of Our Phenotypic Data with Human Disease Features, Related to Figure 6We compared our data with human disease features where an orthologous gene was involved in a human disease. We found 27/59 (45%) showed something consistent with the human disease, 21/59 (36%) where the mouse phenotype did not match the report of the human disease at all, and 11/59 (19%) where there appears to be a legitimate reason why we might not have seen something, for example, cases where the disease is recessive in humans but the mouse homozygotes are lethal and so we screened heterozygotes. In a number of cases (Column H) we detected phenotypes in the mouse that have not been reported in humans but may be worth looking for. For 26 genes, our findings represent the first mouse mutant reported, and these may serve as models for the respective human diseases
Genes (58): ATP2B2 WHRN GBE1 SQSTM1 CLDN16 SLC52A3 SLX4 AMPD3 FTO CPAP ABHD5 RNASEH2B ALDH18A1 SMC3 SMS SNAP29 SLC5A2 MKS1 TPI1 SMARCAL1 NF1 MYH9 SELENON REN DIP2B PNPO NDUFS3 GRXCR1 SLC16A2 RHD SLC22A5 GYS2 SRC AKAP9 COQ9 GFM1 IRF1 ADAR GCLC LMNB2 AGTR2 NIPA1 CHD7 PSAT1 MYD88 ABCD1 ATPAF2 PIP5K1C AP4E1 MYO7A DHCR24 MYO5A OPTN MCPH1 LDHA SCO1 CISH ELP1
